Source: Rummagene, which extracts columns of genes from supplementary tables. Genes are given as human symbols even where the study used another organism, and not in the table's order.

Genes (95): CASP10, C8B, IL12RB1, ATM, SPINK5, LYST, NLRP3, PIKFYVE, G6PD, CTSC, MBL2, FERMT3, LIG4, TBK1, LRBA, FAS, ADAM17, IRF8, ITGB2, C7, MTHFD1, ADA, BLM, TAP2, WIPF1, C3, PLCG2, NCF2, CARD11, NOD2, MRE11, FPR1, RNF168, APOL1, TAPBP, IL10RA, IL1RN, NCF1, DOCK8, PTPRC, TICAM1, CSF2RA, SERPING1, AP3B1, C8A, PMS2, PSTPIP1, CD19, CXCR4, AIRE, RFX5, ISG15, IL17F, SP110, PRKDC, STIM1, CIITA, C5, AICDA, CASP8, STXBP2, C6, XIAP, TNFRSF1A, IL7R, NLRP2, POTEF, MASP2, FOXN1, MEFV, PRF1, IL17RA, DNMT3B, CTLA4, SEC14L3, NCOR2, ZNF395, UNC93B1, BLNK, VPS13B, CR2, CFI, TLR3, NFKBIA, CD40, TRIM69, ORAI1, KRAS, RAC2, CYBA, MASP1, C9, NCF4, MCM4, STK4
Column: mmc2.xlsx-Supplementary_Table_2-Unnamed_25
Caption: Supplementary tables 1–4

Genes (108): DNMT3B, LRBA, IL10RB, CFI, HAX1, C8B, TNFRSF1A, ITGB2, PLCG2, SPINK5, C3, TICAM1, AICDA, ISG15, PIKFYVE, C6, TARP, MASP1, C7, CASP8, STXBP2, AIRE, BLNK, C1QA, CSF2RA, MRE11, CXCR4, IL12RB1, ADAM17, STK4, CTLA4, MEFV, ELANE, XIAP, LIG4, SEC14L3, NCOR2, APOL1, KRAS, NFKBIA, G6PD, IL1RN, BLM, DOCK8, IL17RA, PRKDC, IL7R, CIITA, TAP1, PSMA7, FERMT3, MBL2, NLRP2, PSTPIP1, SLC37A4, TAPBPL, CASP10, ADA, TAPBP, FOXN1, AP3B1, RFX5, ATM, NCF4, CTSC, TMC8, IL10RA, FPR1, POTEF, CD19, ZNF395, IRF8, NOD2, PMS2, SERPING1, WIPF1, STIM1, C5, UNC93B1, SP110, CYBA, MASP2, PTPRC, NLRP3, LYST, DKC1, MTHFD1, MCM4, NCF2, NCF1, CR2, C9, TLR3, CD40, FAS, IL17F, C8A, TBK1, TRIM69, VPS13B, RAC2, CARD9, CARD11, PRF1, TAP2, ORAI1, RNF168, TMC6
Column: mmc2.xlsx-Supplementary_Table_2-Unnamed_26
Caption: Supplementary tables 1–4

Genes (22): CXCR4, STXBP2, TNFRSF1A, CARD9, NOD2, FPR1, NCF2, C5, ELANE, TLR3, CIITA, MTHFD1, MEFV, STIM1, BLNK, SPINK5, AIRE, IL7R, MBL2, SEC14L3, NLRP3, AP3B1
Column: mmc2.xlsx-Supplementary_Table_2-Unnamed_49
Caption: Supplementary tables 1–4

Genes (94): MVK, PRKDC, MASP1, WIPF1, ITGB2, BLNK, IL10, PSTPIP1, NLRP3, FASN, CIITA, CFH, C5, RFX5, AP3B1, CORO1A, ORAI1, TAP2, CTLA4, CD40, SEC14L3, MTHFD1, NCF4, SPINK5, CD19, CARD11, FAS, TRIM69, XIAP, ISG15, TLR3, NCF2, CTSC, C1R, PLCG2, SP110, TAPBP, MBL2, MCM4, FPR1, ATM, C8A, ADAM17, IL17RA, CSF2RA, MASP2, SERPING1, C7, UNC93B1, PIKFYVE, RNF168, DNMT3B, FERMT3, PMS2, APOL1, PIK3R1, RAG1, PTPRC, NBN, CR2, ADA, CD79B, IL17F, DCLRE1C, C3, LYST, CXCR4, VPS13B, IL7R, NFKBIA, MEFV, TICAM1, KRAS, C6, CASP8, TMC6, DOCK8, C8B, IL12RB1, STIM1, CYBA, STXBP2, RAC2, C1S, STAT1, CFI, BLM, TBK1, CASP10, AICDA, AIRE, LRBA, TNFRSF1A, NLRP2
Column: mmc2.xlsx-Supplementary_Table_3-Unnamed_25
Caption: Supplementary tables 1–4

Genes (103): ORAI1, CASP10, LYST, PIKFYVE, PSTPIP1, ATM, CTSC, ELANE, HAX1, CR2, MASP2, CFH, TMC8, CD19, AICDA, MASP1, VPS13B, CD79B, TAPBP, NCF2, NCF4, C8A, PSMA7, DKC1, C8B, C3, XIAP, ADAM17, TICAM1, TAPBPL, BLM, DCLRE1C, MCM4, ISG15, TRIM69, BLNK, SEC14L3, TBK1, IL12RB1, KRAS, C6, CD40, MBL2, STXBP2, AIRE, TNFRSF1A, IL17RA, IL7R, CASP8, MEFV, CFI, LRBA, ADA, ITGB2, STAT1, C7, NLRP3, CORO1A, PMS2, CYBA, NFKBIA, TMC6, C1S, DNMT3B, UNC93B1, RAC2, TARP, PIK3R1, NBN, CIITA, FASN, CXCR4, TAP1, SPINK5, CARD11, SERPING1, CSF2RA, TAP2, TLR3, AP3B1, NLRP2, WIPF1, FPR1, C5, PRKDC, RNF168, PLCG2, SLC37A4, IL17F, FERMT3, BTK, RAG1, STIM1, SP110, MVK, FAS, IL10, MTHFD1, RFX5, DOCK8, CTLA4, PTPRC, APOL1
Column: mmc2.xlsx-Supplementary_Table_3-Unnamed_26
Caption: Supplementary tables 1–4

Genes (20): SEC14L3, MBL2, ELANE, CD79B, CXCR4, SPINK5, TLR3, BLNK, STIM1, NCF2, TNFRSF1A, IL7R, STXBP2, FPR1, C5, CFH, NLRP3, MTHFD1, MASP2, CIITA
Column: mmc2.xlsx-Supplementary_Table_3-Unnamed_49
Caption: Supplementary tables 1–4

Genes (93): IL10RA, PLCG2, VPS13B, C8A, TLR3, TNFRSF1A, NOD2, ADAM17, BLNK, UNC93B1, TAPBP, G6PD, LRBA, PRKDC, SP110, PIKFYVE, ITGB2, CTSC, ISG15, IRF8, CORO1A, CIITA, LIG4, CFI, NFKBIA, STAT3, NBN, TMC6, C9, NCF4, TRAF3, IL12RB1, SLC35C1, TYK2, XIAP, NLRP3, DNMT3B, CD79B, C8B, SEC14L3, STIM1, TAP2, AIRE, AICDA, MASP1, MASP2, STXBP2, STK4, CASP8, APOL1, IGLL1, MRE11, CD19, MBL2, ORAI1, FPR1, MEFV, CR2, SPINK5, C6, TICAM1, FOXN1, NCOR2, MCM4, IL7R, MTHFD1, NLRP2, CYBA, MVK, TRIM69, IL17F, FAS, CASP10, RAG1, ADA, FASN, C3, C7, BLM, ATM, TBK1, RFX5, CSF2RA, WIPF1, CFH, AP3B1, C5, PMS2, PRF1, KRAS, CARD11, DOCK8, IL1RN
Column: mmc2.xlsx-Supplementary_Table_4-Unnamed_25
Caption: Supplementary tables 1–4

Genes (104): TMC8, TRAF3, SLC35C1, WIPF1, DOCK8, XIAP, SLC37A4, ITGB2, STK4, APOL1, IL10RA, TBK1, FAS, CYBA, C1R, NFKBIA, PMS2, CFI, CD19, CR2, MCM4, MASP1, FPR1, C9, KRAS, TARP, DNMT3B, PRKDC, CIITA, MEFV, BLM, TRIM69, IRF8, CD79B, C5, SPINK5, BLNK, RAG1, ADAM17, G6PD, ADA, FOXN1, C6, CASP10, DKC1, LIG4, TMC6, TAPBP, CASP8, FASN, MTHFD1, RFX5, AICDA, SP110, IL12RB1, CARD9, C3, ORAI1, STAT3, MBL2, LRBA, CSF2RA, MRE11, ISG15, UNC93B1, TYK2, IL1RN, NLRP2, NCF4, CTSC, C8B, TNFRSF1A, IGLL1, MVK, NLRP3, STIM1, CARD11, VPS13B, TAP2, PSMA7, PRF1, PLCG2, IL17F, NBN, NCOR2, CFH, IL10RB, TLR3, ATM, LAMTOR2, CORO1A, MASP2, AP3B1, C7, PIKFYVE, IL7R, C8A, SEC14L3, AIRE, TICAM1, NOD2, STXBP2, C1QA, TAPBPL
Column: mmc2.xlsx-Supplementary_Table_4-Unnamed_26
Caption: Supplementary tables 1–4

Genes (20): IL7R, TLR3, NOD2, CD79B, MTHFD1, AP3B1, STIM1, BLNK, SEC14L3, C5, MBL2, FPR1, FASN, STXBP2, AIRE, SPINK5, MEFV, TNFRSF1A, CARD9, NLRP3
Column: mmc2.xlsx-Supplementary_Table_4-Unnamed_49
Caption: Supplementary tables 1–4

Paper: PMC4758821
